Paper: PMC2815198
Source: Rummagene, which extracts columns of genes from supplementary tables. Genes are given as human symbols even where the study used another organism, and not in the table's order.

Column: v1.xml-Table_4-HSA21q_gene
Genes (15): ADARB1, APP, BACH1, DYRK1A, ITSN1, KCNJ6, NRIP1, PCP4, RCAN1, S100B, SIM2, SOD1, SUMO3, SYNJ1, TIAM1

Column: v1.xml-Table_4-HSA21q_interactors
Genes (6): APP, NRIP1, PCP4, RCAN1, SUMO3, SYNJ1
